Paper: PMC11032202
Gene lists read by software from the paper's tables and supplementary files (Rummagene). Names were converted to human gene symbols, whatever the organism studied; row order is not kept.

Column: fcae108.nxml-Table_1-Gene
Genes (7): EGFR MGMT NF1 PDGFRB PTEN RB1 TERT
